Paper: PMC7950200
Gene lists read by software from the paper's tables and supplementary files (Rummagene). Names were converted to human gene symbols, whatever the organism studied; row order is not kept.

Column: main.nxml--Gene_names
Caption: protein S (PROS-1), thymosin beta-4 (TMSB4X), myristoylated alanine-rich C-kinase substrate (MARCKS), and vimentin (VIM) (**Table 2**)  List of six differentially expressed proteins in CKD patient urine samples discovered by mass spectrometry and selected via rat tissue and human renal cell proteomic analyses and external validationNOR to CKD 1LGALS-1PROS-1TMSB4XTFVIMMARCKSPARP1AHNAKGSNMAP4
Genes (8): VIM, GSN, MAP4, TF, AHNAK, PARP1, MARCKS, TMSB4X

Column: mmc10.xlsx-Supplementary_Table_S9-Unnamed_1
Caption: Supplemental Table S9
Genes (83): TLN1, PON1, PARP1, NCAM1, GSN, SPARCL1, CANX, MAP4, CD14, LBP, B2M, KLKB1, NRP1, C4A, NHERF1, TGFBI, CORO1B, FBP1, PPIA, LCN2, HRG, CLEC11A, ASAH1, LTBP1, CCN2, SMPDL3B, MFAP5, AKAP12, VIM, APOA1, ECM1, ANXA1, APOB, PROS1, CRK, CST3, F10, PACSIN2, SERPINF1, APOH, UMOD, DLST, TMSB4X, CFH, FGB, RAPGEF6, EGF, SOD1, LRP1, AHNAK, PLG, HSP90B1, C3, F12, EPS8, RAC1, SERPINA1, PAM, TF, AKR1B1, GGT1, VIL1, DPEP1, PLXNB2, C5, IGFBP3, COL7A1, IGFBP7, MYO1F, CSF1R, MARCKS, SERPINC1, COL18A1, ITGB2, CAT, ATP1B1, TGFBR2, PDIA3, CALR, WDR1, F11R, CXADR, LGALS1

Column: mmc4.xlsx-Supplementary_Table_S4-Unnamed_4
Caption: Supplemental Table S4
Genes (755): IGFBP1, ANKHD1, TRHDE, TALDO1, PIGR, ZNF749, PACSIN2, GGH, NRXN1, FBLN1, FAM174A, SPINK5, NID2, EPHB2, TMEM192, IFI30, CNDP1, KL, NAPSA, CAPN7, VPS4B, SHBG, PPT1, EFEMP1, CPQ, LAMC1, SHISA5, CDSN, LAYN, YWHAE, TWSG1, B4GAT1, MFAP5, YIPF3, LRRC19, ALDH1A1, GALNS, CADM4, LOX, TAGLN, GRN, S100A16, GPR180, F11R, COL18A1, PON1, LRP1, SAA1, LILRA5, GKN1, FCGR2A, AHNAK, C9, RNF149, BCAM, KNG1, PRSS2, FOLR1, EFEMP2, PDGFRB, HAVCR2, CD177, F7, MANBA, HPN, SPTBN1, RNF167, FABP4, CAPZA1, MUCL1, C8G, CUTA, CRB2, APOB, COL3A1, ITIH1, CD300LG, PEBP1, TGFBI, CYTL1, PAM, FABP3, FGB, MYO1F, MUC20, LDHB, PDE3A, IGLL1, LYPD3, DEFB1, FABP6, PDPN, KRT18, NENF, C4A, AGA, ARMH4, F10, CHMP1B, LYPD6B, OSCAR, LTBR, CLN5, TNFRSF12A, NID1, PATJ, TBCB, RNASE1, CFHR1, CFB, RALB, SORT1, LEP, ARSA, LYNX1, SLIT1, A2M, ATP6V1A, TINAG, CAT, FRRS1, CTSO, CEACAM8, CPA1, MSTN, CD300A, RANBP3L, COL4A2, CSPG4, CDC42, FCGR3A, PTGER3, VCP, QPCT, VTA1, BKGD, ANXA11, VIM, PSMD2, DPEP1, DCD, ANXA1, VSIG4, REG1B, SLC6A1, PEBP4, PRSS8, RTN4RL2, VIL1, KLK6, SIAE, FSHB, CD7, HABP2, ECM1, TGFBR2, IGFLR1, GLB1, CXCR2, SIRPA, HEG1, RNASE2, FGA, PLAU, GPRC5B, BCAN, OTOF, CHI3L1, OLR1, SPINT2, INAFM2, PARP1, B2M, SPARCL1, APCS, RCN1, COTL1, CST3, TLN1, MMP3, SECTM1, FETUB, CCL15, FGFR2, CANX, CHGA, NCR3LG1, CXCL12, SCUBE1, PGD, MYH7, RELT, EMILIN1, FMOD, MROH2B, NECTIN2, MKI67, CLEC11A, PKD1, CFD, EVPL, SNCG, EMILIN2, LAMP1, IGFBP4, LCN1, GPLD1, C1RL, COL5A3, CD300E, TNFRSF1A, MMRN2, ALDOB, STIL, DPP4, PAPLN, PLXND1, APOD, MPZL1, CDH2, TMEM40, IGFBP5, PBXIP1, FABP2, PCDHGC5, HPX, BIRC6, PGRMC1, PRG2, SMO, NECTIN4, LAIR1, FGF9, C8A, PLD3, MEGF9, APOA4, EPHB4, CCL14, HEXB, NEO1, SRI, NGFR, CALB1, IL6ST, CRHBP, FZD6, LYVE1, SLC15A2, MXRA8, CD84, CD55, AZGP1, DLK1, SPINT1, ENG, PRSS1, ACP2, KIAA0319L, SPP1, ACTG1, PPIC, JAM3, PCDH1, SGSH, ENDOD1, CNTFR, SERPINA4, IGFBP6, SUSD2, CDH1, FLNC, AHSP, CSF1R, CD14, MGAM, CACNA1H, REG3A, CUBN, SELENBP1, C6orf120, CD9, GAS6, VGF, VILL, CD63, UNC5C, LBP, BPNT1, PPIA, PLG, RAPGEF6, MDH2, LAMA4, NRP1, MDH1, CREB3L3, EPHB6, PTPRJ, VPS37B, GINM1, APOH, AXL, CHMP4B, CD200, ADIRF, GPRC5C, GUCA2B, ITGB1, CGGBP1, CD59, AKR1B1, SMPDL3B, TMSB4X, ZG16B, C5, CD58, PRCP, PLIN3, GGT6, DNASE1, SLC39A14, OGFOD3, VASN, ITIH3, ROR2, EFNA4, CYSTM1, ASPRV1, MPO, EMC10, C3, ICAM2, CTSD, FAM3C, PDIA3, IGFBP2, DDR1, ASAH1, NHLRC3, MB, TXNDC5, CXADR, CPB2, LTF, TMEM198, EML5, MFAP4, ABRACL, PFN1, ATRN, MYDGF, SERPINA3, ITM2B, SMIM5, CENPF, LGALS3BP, CPB1, MELTF, IL1RN, DDB1, CA12, TNXB, ACVR1B, EEF1G, EPS8, FSTL3, BTD, RARRES2, MAPK1IP1L, IGF2, FAM3B, CNDP2, CDH13, NAP1L4, KLK13, F13B, PRG4, HPD, IGSF8, SDC1, CHMP2A, APOC1, GNG7, CTSC, CD160, PODXL2, CADM1, MMRN1, ULK1, GSN, TFF2, GCHFR, SLITRK1, CBLN4, GSTM3, PYCARD, GAS1, CST1, CTSA, PROCR, CLEC5A, PDCD1LG2, COL6A6, IL1RAP, GIP, NBL1, LMAN2, TINAGL1, EPHB3, TMEM106B, ATP1B1, DCXR, HEBP2, TACSTD2, ACAN, NUDT1, HNRNPM, FLRT1, THBD, TXNRD1, PLEKHB1, SFRP4, CHRDL1, H4C1, CA1, C4BPA, CCN2, GNS, PSAP, C7, ATP6AP1, ADAMTSL2, C16orf89, SPP2, GUCA2A, GSTA2, ROBO4, CTSB, PRNP, UNC79, SCNN1G, SCUBE2, A1BG, RNASE4, XPNPEP2, BGN, RHOA, PODXL, MUC1, FBLN7, CTRL, COL6A3, APP, PRAP1, PHPT1, XG, FER1L6, SERPIND1, CNTN1, WFDC2, NTM, CDHR2, LTBP4, XYLT1, CTTN, DBI, C1S, PDGFB, RNASET2, ANKLE2, RHCG, FLRT3, COL6A2, SLC3A2, IST1, RCSD1, CD33, QSOX1, WDR1, SDC4, NPTXR, SNCA, PLBD2, SLC2A2, TAOK1, GC, TMBIM1, SLC44A2, EIF6, SELENOP, MYLK, NSFL1C, ANGPTL3, MYL1, RBP4, DAG1, CD44, HEXA, PIP, DPYSL2, GPC3, SDC2, LRP2, LRR1, MAN1A1, PROS1, SULF2, MMP7, SART3, SIRPB1, APOA1, EPCAM, CDC5L, PTPRN, OPCML, CST6, MRC2, MATN4, DLK2, APOF, SPON2, CILP2, EMCN, C6, PCDHGC3, TMPRSS2, COCH, PSMF1, BID, TPI1, PTER, HYAL1, IGLL5, PRDX1, GNG12, F11, VNN1, S100A13, SERPINA5, APOL1, POMC, AFM, VPS28, PTMA, ITFG1, CLEC3B, CST2, DSC1, SCPEP1, LSAMP, OGN, CALR, ATAD2, LAMP2, CTBS, ITGB2, TPP1, FCER2, TYRO3, NRXN3, AMY2B, MAN2B2, ANPEP, IL10RB, CLEC4G, ICOSLG, CFH, CFHR2, CPE, CD320, SERPINA1, AQP1, PI3, PDCD6, PGLS, EGF, CSTB, SH3BGRL, LYZ, FCGR3B, NEU1, SERPINI1, SDF4, SOD3, F12, LGALS1, CYBRD1, AMY1A, LCN2, CD276, CA3, PDCD6IP, MARCKSL1, LCAT, IL2RA, IL18BP, TMEM106A, NLN, FABP5, CLPS, PARK7, ITIH2, L1CAM, PDGFRA, SCG5, TMSB10, TF, ASL, ACP3, GDF15, COL5A1, SCN3B, DGCR2, UMOD, CCN4, SOD1, CDH11, ADGRF5, GNB1, TFF3, NUTF2, RNASE6, GP6, HSP90B1, PROM1, DNASE2, SDCBP, PGLYRP1, DLST, CSF1, KIRREL1, GALNT7, ACY1, HK3, CD248, ICAM1, COL28A1, LY6D, TTR, CHL1, ISLR, LGALS9, PIK3IP1, EFNB2, DPP7, CPM, IGFBP7, NHERF1, CALU, CPN2, MBL2, RNF150, MAP4, IGFBP3, AGT, SBSN, COL11A2, CAST, KLK1, SERPINF1, CEL, MCAM, PLXNB2, NPEPPS, TIMP1, BTN2A1, CHMP5, HUWE1, CA4, SAA2-SAA4, COL12A1, TGOLN2, NAGA, FABP1, AMY2A, CD27, C8B, CCT2, C4B, MYOC, COL7A1, HMCN1, PEF1, RBP5, SERPINC1, APPL2, SCRN2, CRYL1, LRP3, PRIM2, MYO1D, NEGR1, S100A4, C16orf46, HBD, MOCS2, MIEN1, NCAM2, GLA, HRG, PRH1, FZD4, SHROOM3, LTBP1, CST4, ART3, F9, HP, CRK, MLEC, PCSK1N, SCG2, VPS25, PNLIP, SEZ6L2, MADCAM1, GOLM1, CLEC14A, SH3BGRL3, MZB1, SPPL2A, PPT2, P4HB, PVR, TKT, TGFBR1, SLC12A1, CA2, COL6A1, SSC5D, APOC3, GUSB, AMBP, NCAM1, ANGPTL2, ECH1, C2, GPI, AKAP12, GAA, VMO1, QDPR, FGG, TSG101, ADGRL1, TNFRSF14, MASP2, MARCKS, KLKB1, COL15A1, NAGLU, FBP1, PROM2, NOTCH3

Column: mmc3.xlsx-Supplementary_Table_S3-Unnamed_4
Caption: Supplemental Table S3
Genes (2279): IGFBP2, SGSH, SPINT2, ADAM8, HTRA3, SRL, ACY1, VMO1, SERPINA6, PLBD1, FGFR3, CTSS, ENPP6, URM1, ATP6V1A, ROR1, TPI1, GGACT, VSTM2B, IGFALS, KLRB1, LILRA3, C1QA, LAIR2, CCT2, FCGR2A, TMSB4X, TGFBR1, EFNB2, CD300LG, LYN, SHISA6, GLA, FZD1, ORM2, C1QC, SERPINI1, HS1BP3, COL5A2, FHAD1, ANGPTL7, REN, DBN1, HLA-DRA, CELSR2, PBXIP1, SEMA6C, WARS1, GNG12, NOTCH2, ADGRF1, AHSG, ACO2, APOBR, ATP6V1B1, SPINK5, VILL, UCHL3, CFP, PLS1, SPRR1A, ACSL4, PTPRS, RALB, CYB5A, EPS8L1, MGP, SYT11, PCDHAC2, LYNX1, NCF4, AMY2B, NRXN1, NHERF2, BIN2, SDC2, GPR37L1, PPBP, P2RX4, ABHD14A-ACY1, AGA, WIPF1, SLITRK1, CDH16, ARSF, ITIH3, ATF6B, VIM, FAM174A, CCN2, POMGNT1, ZG16B, PRRT4, NUTF2, SCG5, LNPEP, UPK1A, CD99L2, FCGR3B, VSIG4, IGFBP6, SUSD5, PGD, SDC4, TGFBI, PLXDC1, GPA33, ASAH1, GALNT18, SMPDL3B, NRBP1, CA4, TCN2, MAN2B2, FCN3, IGFBP4, PTPRK, FZD6, SORT1, LILRA5, FAM3B, TPMT, SIGLEC10, ACP1, CST2, PLCL1, BCAN, SCN3B, PPIB, MUC5B, CFHR1, SERPINB1, INAFM1, MYOF, SF3A1, FSTL3, TWSG1, CDH8, KLRD1, RETN, ABCB6, SLC4A1, FDPS, APOL1, FAM20C, IGLL5, MT1F, ZFPL1, HEXA, MAN2A1, ARL3, ESD, JAML, FURIN, MDGA1, ACTG1, XYLT1, BTD, ACYP1, FCER1A, FLNB, FSTL1, MMP3, CLC, POMC, NLN, SCN4A, UMOD, ASGR1, VTN, GCHFR, BASP1, RCSD1, HYOU1, DYSF, TALDO1, YWHAB, PKM, LCN2, CD163, SCUBE1, MAPK1IP1L, SNX5, SPTA1, LDLR, CST1, JAG1, PTGDS, COLEC12, GDI1, SDK1, COL17A1, BCHE, AKR7A3, FDX1, MOCS2, SLC2A13, IL6R, ABI1, PPIC, IL7R, DCUN1D1, FGFR2, GAPDH, SLPI, CNTN2, MFGE8, NECTIN1, SLC39A14, IDUA, FAM107B, PLS3, SPOCK1, SMPD1, HBEGF, AMPH, CD83, LYPD3, SPAG9, PCDHB1, EPDR1, CXCL12, CD248, MYH7, BAIAP2, AKR1A1, HERC1, MRGPRF, XG, ELOC, PSMA3, SPINK7, UBAP2L, MUC16, SPOCK2, CYTL1, FRK, C8B, CALCB, SEMG2, SELP, THY1, RDX, COCH, B3GNT9, CTSZ, HSPA2, CRYM, SEMA7A, FLNA, ATP6V1H, SPTAN1, DECR1, PCSK1N, NRP1, TRIM28, PRSS8, LAMB1, SERPINA10, CD300E, CREB3L2, EFNA2, GLUL, B4GALT3, TMEM106A, CTSH, MPO, ATP6V1E1, LHB, CTNNB1, FCRL1, VPS37C, XRCC6, KLK11, TMEM59, FAM171A1, MMP8, F2, PGAM1, PDGFRA, MARCKSL1, S100A8, HSPE1, TSLIG1, CEACAM5, HNRNPU, YBX3, CRYAB, IL1RN, HLA-DRB1, MASP2, EFNA4, EGF, ANXA1, TMED4, BST1, PCOLCE2, S100A2, FAM3C, VASN, EVI2B, MXRA7, LGALS9, CADM4, PLIN3, SEZ6L2, UBE2K, VGF, IDH1, NAPRT, PCDH12, MYL1, COL6A1, CFH, PRH1, CUTA, CD40, DMBT1, TMPRSS11D, CAND1, TCP1, TREH, HRC, S100A16, PTMA, LMAN2, ADAMTSL1, PCBD1, PYGL, ALDH2, LSP1, ACVR1B, MUC1, GAS1, TFF3, ECHDC1, GMFG, TM2D3, PROC, TAX1BP3, PDGFA, GSR, TLN1, CD74, S100A6, S100A9, SLC28A1, MYL3, PAEP, AJAP1, CDH19, ABHD14A, PDGFC, KIRREL2, TPD52L2, CCDC80, SPINK1, MRC2, CLU, S100A1, TSG101, GNPDA1, PSMC3, CHMP2A, ST6GAL2, PEX19, ITGA7, ISLR, CPB2, HPRT1, IL36G, GRHPR, NEU1, PLBD2, UFM1, SPTB, GP5, LCP1, LEAP2, RGMA, HP, PRSS1, CAT, HRG, NRP2, CLEC4M, CYRIB, PKD2, DDAH1, ANTXR2, TOR1AIP2, CLTC, MEGF6, ATP1B1, TNFRSF1A, TSTD1, SPP2, ST14, SCIN, MAP1A, PODN, GPX3, RAP1A, SRI, NCCRP1, SDF4, PRCP, HCLS1, NECTIN4, SLC3A2, SLC8A2, PRAP1, CDH20, TPM1, RAD23A, VPS4A, MUC6, LCN1, HINT1, ADAMTSL2, CTSC, AQP2, MYLK, AEBP1, SLIT1, SLC12A1, TAGLN, REG3A, CD58, EPHA7, CTSG, LAMC1, MMP19, MT1X, SCARB2, TMPRSS11E, TNFRSF14, CHGA, ARPC2, VWA1, ARHGAP17, MT1G, MXRA8, PI3, ITFG1, SCEL, ALDH4A1, SNX18, KDM4C, TGFBR2, PAM, GOLIM4, TCAP, PRDX2, TPST2, OLR1, PCDHGC3, PLP2, VPS37D, TARDBP, CD9, VTA1, PDE3A, ELN, RBP2, COL12A1, IL18BP, IFT25, HTRA1, PNP, SLITRK5, ARL13B, SAA2, PI4K2A, FMOD, C4BPB, CCL14, ULK1, ERMAP, EIF6, TIMP1, EMILIN1, ADAMTS2, PFN1, PVR, PPP1R7, TOMM70, LRP1, CAPZB, C1QTNF5, F11, CNTN3, C4B, GDI2, CARHSP1, NSF, ADAM15, PTX3, NEGR1, SOD1, PAXX, SCGB1A1, CEACAM1, MTHFD1, SLC5A10, CD151, EPHB2, MTPN, MKI67, ATRNL1, TMEM132A, MYO1D, CPNE8, APCS, C4BPA, EPHB6, EFEMP1, ITIH5, CEACAM6, LEP, PRDX1, APRT, PSMB8, PRDX3, KCTD12, MEAK7, RCN3, DLST, PSMF1, FCGR3A, PLEC, PRKAR1A, MAN1B1, EDN3, PROZ, COPE, MXRA5, PRIM2, CD81, LPL, KLK8, CRISP3, EDA2R, STAB2, PGM1, ADISSP, NAGK, NAPA, CD27, MDK, ITIH4, CLEC11A, MAPT, BPIFA1, S100A11, SHISA7, CPB1, RARRES1, JAM3, CD109, LRR1, HGFAC, CDON, PDLIM7, AGRN, MMP2, F13A1, ENPP4, DLAT, APOA2, RAPGEF6, ANXA10, NFASC, PDGFB, ENPP7, FABP4, ARSB, SPRR1B, EMILIN3, ITM2B, PLXNB1, ACAN, F5, GASK1A, PCOLCE, CDH3, KIF12, LTBP2, CRHBP, MITD1, CCT6A, GUSB, CFB, SMIM5, TBCA, MEP1A, ERO1A, STAB1, B3GALNT1, PADI4, SIGLEC7, LTA4H, ERBB4, CLIC1, SLCO4C1, UPK2, PSCA, KCNE5, CHMP2B, SLC2A5, GRN, C9, ITGB1, DCTN2, RENBP, PACSIN2, PYGB, FUCA1, ADIRF, GUK1, IGDCC4, VCP, GLTP, SCARF2, MMRN2, SRPX, EFNB1, FTCD, APLP1, LGALS3BP, LGALS7, GLIPR2, C16orf46, CLMP, RAP1B, IGL, PLA2G15, H1-3, CTBS, GDPD3, EEF1G, TKT, CTRL, BHMT2, GGCT, CD68, AMN, HNRNPM, CDH2, SPINT1, ALDOB, CHMP1B, SCNN1G, SPON2, OTUB1, SERPINB5, RTN1, PRELP, GDA, MZB1, GNAQ, PDLIM3, CD99, IMPA2, BCL2L15, APMAP, PAPLN, RTN4R, QSOX1, GOT2, NAALAD2, TNFRSF12A, MELTF, VDAC2, SLITRK4, PRRT3, CALCA, TGFBR3, GNA11, RAB14, CPQ, NQO2, ASS1, FOLR2, FBN2, TXNDC17, COPB2, PLG, OPCML, FCER2, CD209, PROM1, EPS8L2, IVL, PSMB4, MOG, RNASE6, NUDT5, SERPINC1, RBKS, OSCAR, CRIM1, DPP4, CLSTN1, KIAA1549L, SLAMF1, EEF1D, MMP9, LTF, CNTN1, LILRB1, FABP3, PCDH7, CFL1, ANXA6, MME, C3, ACP2, VPS28, COL14A1, PSMA5, PSMA1, MYO6, OAF, CCN4, LYZ, DPH3, SLC3A1, SERBP1, PHGDH, CD59, TTC6, ACP3, NTRK2, PTGR1, ALDH7A1, CHMP3, MIA3, ARFIP1, YWHAG, IL2RG, CD14, UNC5C, IL6ST, WBP2, ELOB, CDHR1, CPNE3, KLK2, COL6A6, IQGAP1, RAB10, RNF167, PFKL, GCNT2, SLC12A3, CRELD1, MST1, JAM2, IL1RAP, TOM1L1, ITGB2, PSMA6, SDC1, GPRC5B, DEFA3, CAB39, S100A13, ENG, PLEK, IGSF8, CR1, SHBG, ATOX1, TOLLIP, MATN4, MGAT5, LRRFIP1, SCPEP1, VSIG2, TSKU, EFHD2, PCMT1, PDZK1IP1, APOB, SPRR3, CPN2, BBOX1, HSPA8, CLIC3, CDC37, STC1, NAGLU, NTM, C1R, PCDHA3, CD33, PGM2, CSF1R, CLUL1, ATP1B3, SERPINA5, SLC2A2, CBLN4, RANBP1, PAK2, AKR1B1, ZNF749, SST, YIPF3, ASL, LRP11, RNASE3, MYOC, H4C1, DLK1, OGFOD3, LAMA5, CNDP1, CETP, CLEC5A, CILP, COL15A1, BAIAP2L1, CDV3, GET3, CPNE5, BPI, AKAP12, FN1, TGM1, H1-4, NAXD, DNER, SIRT2, VDAC1, WNK1, HLA-A, PGK1, ICAM1, TNFRSF10C, CALB1, CTSO, EFNA1, LASP1, SNCG, PTK7, TM9SF3, GNAS, SLC15A2, CACNA1H, WFDC2, LAMA3, TXN2, CD163L1, BID, KLK10, TMEM40, TMPO, GLOD4, UBA1, LAMP2, ANKLE2, F8, GIP, AHCY, TTR, CHI3L1, SERPINB9, BAMBI, BIRC6, ECM2, MSTN, TNXB, SCUBE2, IL10RB, ERAP1, TNFRSF8, TNFRSF19, SMIM22, RNASE4, APOE, GNAI2, DNASE1, ST6GAL1, CYBB, CASP14, DCBLD1, ANGPTL6, RPS20, PI15, AXL, CNOT12, CRYZ, C16orf89, KAZALD1, BCAM, PRKCSH, PGC, TMPRSS13, TXNRD1, ATP6AP2, KL, FGF9, PTPRG, TLR2, VTCN1, PTGFRN, PFN2, PPA1, FSHB, TMEM165, CAPN2, PDLIM1, PDIA4, PSORS1C2, CD55, KREMEN1, TXN, TXNDC5, GGT6, CEACAM7, STIL, ACE2, ADH5, PSMB1, PDAP1, ADSS2, ALDH1L1, EEA1, FZD4, NUCB1, H1-10, NIBAN2, CP, CA1, CYSTM1, TBC1D10B, GPI, PLXNA1, EPCAM, ADAMDEC1, YWHAZ, SERPINA1, PLCD1, ACTR2, SERPINF2, EFCAB14, ROR2, SEMG1, TAOK1, NANS, SFN, ALOX5, SLC39A5, ANTXR1, MYH9, AAK1, GNAI3, GPLD1, MSMB, MCAM, NAGPA, APOC1, RNASE2, CTSD, ANKHD1, GBA1, SPARCL1, CSPG5, CORO1A, FABP6, RNH1, SPP1, KLK6, HPD, UNC5D, MVP, DSC1, TIE1, FAM234A, EPHX2, UBQLN2, GSS, SYPL1, AAMDC, CDHR2, SHROOM3, MFAP5, RAC2, PLTP, PDCD10, RAB1A, TIMP2, HAGH, HLA-C, ASPDH, CAMP, NAMPT, RAB2A, SLIT2, HGD, TWF2, MACROH2A1, UGDH, IL2RA, PDPN, MLEC, NPC2, PAPPA2, TMEM25, CHL1, IL13RA1, GNAI1, RBP5, ATRN, PPIA, KIDINS220, LSR, CRISP2, H1-5, CTSB, GAA, MADCAM1, CSTB, SIAE, TMBIM1, DNAJA1, SERPINB10, GSTM3, SIK3, COX5A, LTBP4, APOM, TMED1, COL28A1, CNTNAP2, PODXL2, IGF2R, VCL, FRRS1, SMO, COLEC11, LRRC15, STXBP2, VPS37B, RNF13, LRRC19, GPC4, FER1L6, DDAH2, CDH13, EIF4B, CD34, HUWE1, LRP2, GPC6, PA2G4, BSG, DLK2, SCARA3, CCN1, BPIFB1, ANP32E, CAST, FOLR1, TBCB, FAM151A, CPXM1, GNPTG, CD300A, MYH14, HSP90AA1, NSFL1C, RAB5C, DCD, ULK3, GINM1, ARL15, LRRN4CL, HLA-E, CST4, CLN3, CYBRD1, DKK3, PODXL, ABCB1, SGCE, CD84, CLEC3B, KIT, ARHGDIA, UFD1, NHLRC2, FETUB, LRP3, DDB1, CZIB, CX3CL1, PTPRJ, HP1BP3, TNR, RAB5B, WHAMM, PRND, ARSG, LIFR, CCT5, ADAM19, VAMP2, DAG1, BMP1, ITLN1, EPS8, TFF1, PRKCD, CREB3L3, THBS4, PRSS23, AHNAK2, LGMN, ATP6V1D, RAB18, PKP1, FLNC, PLSCR1, MGA, SPRR2A, TNFRSF11A, RCN1, PTPRM, DSC3, PHYHD1, TFR2, C11orf52, PKD1, ACVR1, COL11A1, C1orf56, CDH6, PSMB3, CGGBP1, SAMM50, CHMP5, TAF10, TMEM9B, COL6A2, LFNG, SFTPD, GSTT1, VCAM1, DEFA6, PNPLA6, FOLR3, PDCD6, CDC5L, ATP6V1B2, NECTIN3, TYMP, SYNCRIP, PEBP1, SPARC, F9, RP2, PTGER3, SLC12A2, DGCR2, RPN2, DPT, SNED1, HYAL1, ELANE, GALNT1, PTPRO, MGAT1, HBM, SIRPB1, ATP6AP1, FCN2, PFDN2, S100A14, CTSF, CLEC10A, STOM, CD300LF, CPVL, LAP3, ADD1, GKN1, GALM, DPYSL2, NBL1, FGL1, PLXND1, B4GAT1, AIF1L, GPD1, CST5, C1orf116, QPCT, LILRB5, SLC36A2, APOC2, VNN1, CC2D1A, CAPZA2, PACSIN3, KHK, AMY1A, GPNMB, ANXA7, UBQLN1, EIF2AK3, CLEC7A, SERPINE2, COL1A1, EZR, PSMA4, MDH2, FBP2, GANAB, SELL, SH3BGRL3, AQP1, ERVMER34-1, LBP, CHMP4B, CD5L, CLN5, GM2A, ALOX5AP, EPHA1, CA3, P4HB, ALCAM, PPL, DCHS1, NPTXR, FBLN5, NSDHL, ICAM2, COMT, CALD1, REG1B, ANGPTL3, IFT74, NEO1, S100A10, FGR, MAN2B1, LRRC57, AIF1, S100A12, GPX4, LCN15, PARP1, GGH, KLK13, ATP5F1B, FLOT1, LTBP1, GPT, PRG4, VWA7, IFNAR2, CFI, PCDH17, MIEN1, DES, INTS4, PEBP4, DPP3, PROM2, GOLM2, FCAMR, PCK1, SIGLEC1, LALBA, CLTRN, UNC79, CREG1, PVALB, CD38, GDF7, ZFAND1, TNC, PAK4, SERPINB2, LRIG1, NT5C, ADGRF5, EPHA10, TTN, RAB7A, MYO1F, PGRMC1, IL1R2, HNRNPA2B1, LYPD2, VPS29, NAGA, PPT2, STIP1, CCT7, FZD8, TMPRSS2, CA2, ZNF185, MASP1, GMFB, CEL, HMCN1, SERPINA7, INHBC, PIGR, HSPB6, HEPACAM, PTPN6, AFM, PDIA6, NDRG2, CPE, KLK1, C5, HSPD1, KIRREL1, MDH1, SAA2-SAA4, NPR3, MUCL1, GGT5, B4GALT1, MSN, PARK7, BTN2A1, ACTBL2, TSN, LRRC25, CMPK1, C1QB, APP, MTURN, AMBP, CUBN, CRIP2, HEPACAM2, EMCN, ACAT1, COL6A3, HSPG2, SEMA4B, TTC38, MSMP, RRAS2, CST6, ITGAM, FGA, CADM3, LILRB4, FLRT3, ALB, PRSS35, ENDOU, GC, PECAM1, EEF1B2, BOC, ICOSLG, PYCARD, CRKL, MINPP1, CD160, AGFG1, YKT6, PDCD6IP, A2M, PON1, MFAP4, CHMP4A, LOX, SFTPB, TM7SF3, LARGE2, GLO1, PSAT1, CLSTN3, HAAO, C7, QPRT, F7, CD7, CCT4, GALC, SQSTM1, TFG, SMOC1, TMED7, RPS12, FABP2, C1RL, IGLON5, PI16, SASH1, CTSL, ERBB2, EML4, PNLIP, PCBP1, ADAMTSL4, PTPRZ1, PGLYRP1, RELT, RALA, HSPB1, GALNS, PDIA3, CD44, CLCA4, LYPLA1, SEZ6L, ZNF469, MLN, PCDH1, LYVE1, ARHGDIB, FH, VSTM2A, APOF, ACE, FAT4, ISM2, GPC3, MAP4, APOD, SLC38A10, CLTB, PSMD2, DLL1, TF, FLRT1, MYO1C, TMOD3, EHD1, SCRN2, PLEKHB1, EFNA5, LY6D, HMCN2, RNF150, TMSB10, EPB41L3, CRP, CSTA, ADGRG2, A1BG, DSTN, HEBP1, RABEP2, HS6ST2, LPA, TTYH3, PEAR1, RHOG, FGFR4, DDR1, ART3, HBB, LDHB, EFNA3, LSAMP, VAT1, LRG1, SIRPA, GOT1, PFDN1, TMEM192, ECHS1, TFRC, LTBP3, TSPAN1, RTN3, LAMB2, CLEC12B, DCXR, SELENBP1, MIOX, PITPNA, GSTO1, C8G, SPRR2F, TMEM198, ARHGAP1, LRRN4, GASK1B, SUMF2, CHMP1A, SMR3B, SORD, PRDX6, KIAA0319L, SKP1, CLPS, TNFSF13B, SOD3, GLDN, RAB4A, LAMA2, UGP2, TAC3, BLVRB, COPA, DPP7, ATP5F1D, PTTG1IP, TG, PRL, SDCBP, CORO1C, RNASE1, EHD4, PITHD1, RAB32, CAPG, LY6H, CLEC14A, PROS1, ANP32A, ATP5F1A, TRHDE, AHNAK, C1S, ATP1A1, ARF5, ROBO1, EIF4H, DNPH1, LAIR1, ERP44, CDSN, BTNL9, BIN1, GSN, TNMD, FABP1, LYPD6B, MBL2, TAGLN2, HPN, MGAM, MET, PDGFRB, MAT2A, CDH11, COL5A3, HNMT, VWF, CLEC4G, HPX, CLEC9A, SIRPB2, SH3BGRL, STMN1, EFHD1, SVEP1, BST2, STK24, MANBA, IGFBP3, DSP, INAFM2, ENO1, S100A7, NME1, CHRDL1, CTTN, DSG3, ADAMTS1, GBE1, SEMA5A, STX3, SPTSSB, TBC1D10A, PSME1, MEGF9, PDE8A, FBLN1, PLCG2, SIL1, RAB27B, ESAM, DGAT1, SUB1, CALR, SCN1B, TINAGL1, GDF15, CDA, APLP2, CBX3, HBE1, LAYN, ARRDC1, LOXL1, PRDX5, CADM1, HPGD, COTL1, EMC10, VEGFC, CAPZA1, GLMP, GPR37, HSPA1A, LYSMD3, COL1A2, RPL12, PTPN18, CACNA2D2, DUSP3, KLK7, EPB41L2, ALDH9A1, TREM2, NAAA, CRYL1, ENPEP, GH1, SERPINB13, COL3A1, CPZ, HSPA5, LPP, CD320, PSPH, RPLP2, SERPIND1, PRADC1, PIP, GFRA1, ASPRV1, GP1BA, TNS1, NRXN2, A2ML1, DCN, GYG1, NPY, COL2A1, PADI2, HLA-G, MPST, AMY2A, DST, CRTAC1, IFI30, EPHB4, AGT, TNFRSF21, MSRA, DCBLD2, IL1RAPL1, B3GNT2, KRAS, COL4A6, CNTFR, SLC8A1, GSTA2, BAX, YWHAE, TMEM106B, CAPN5, OLFM4, SECTM1, SCRN1, CAPNS1, CRK, APPL2, CD93, PLXNC1, PXDN, CA12, GALK1, ASRGL1, CAPS, LGALS1, SNAP23, GSTP1, GPR180, PDCD1LG2, RHOA, CENPF, FBP1, ITIH2, IGFBP1, PGLS, GAS6, HNRNPA3, GUCA2A, DSG2, SERPINB3, CSPG4, VPS36, CALML3, UBXN1, ASPA, ARPC5, ANXA4, ACTN4, NPR1, CST3, SPPL2A, SLC44A4, DHX9, ROBO2, APEX1, ARF6, CSF1, S1PR3, C1orf159, ATP6V1F, LIMA1, SSC5D, HSP90AB1, ABHD14B, ANK1, FREM2, PROCR, CD63, CDH4, HDGF, S100P, SBSN, SERPINB6, CDH10, IFNAR1, EEF2, RANBP3L, MARCKS, PPP1R21, DLD, PRSS2, IGSF11, TPT1, PIK3IP1, CD200, SNF8, SLC23A1, DSG1, ADGRL1, MEPE, CALML5, ACTN1, OSBP, NID1, CCN5, CDH5, PCDHGC5, ABRACL, CRNN, CHIT1, KITLG, TPP1, KDR, HSBP1, ACY3, NCSTN, AZU1, AKR7L, CHODL, CRB3, SAA1, SPRR2E, ANKFY1, PRG2, GP6, MIF, LMNA, CRISPLD2, LIPA, GLRX, SRGN, THBD, PTPRN, PTPRC, SLIT3, KLK3, FLOT2, RECK, SCG2, OGN, ABI3BP, UTRN, C5orf15, FUCA2, IGFBP7, PDLIM5, NPW, PSAP, VPS35, RNPEP, MPZL1, NENF, VPS25, PTPRF, EPHB3, HLA-DMB, FERMT3, EML5, ST3GAL4, CELSR1, REG1A, OXSR1, NPHS2, C4A, CAPN1, ANXA11, AK2, SPRING1, TYRO3, NECTIN2, CLTA, FMNL1, SPTBN1, NHERF1, PSMB2, BLVRA, ASGR2, MUC20, MAPRE1, NCR3LG1, CHMP6, HSPA9, PNLIPRP1, ENPP2, ZYX, WSCD1, CFD, KRT18, CHGB, ADH1C, RAPGEF3, FBLN7, TNFRSF17, SMPDL3A, PPP1R14B, CRYZL1, CDH17, CDH15, C3AR1, ST3GAL6, CFHR4, CAPN7, NIT2, CD276, BPNT1, SHMT1, INHBE, ARMH4, NOTCH1, MARCO, BPGM, TXNL1, PENK, PEPD, OSTF1, RAB1B, KHSRP, GUCA2B, RAB8A, FGL2, RAD23B, MYRF, VIL1, PCDHA4, ERH, YWHAQ, ARSA, SLC6A19, EPHA2, RPLP1, CD46, FAM3D, RNASET2, HK3, CFHR2, ENSA, ABCA2, JSRP1, RIDA, ARPC1B, ADAMTS3, CANX, VASP, SLURP1, SNCA, SPR, OTOF, BTLA, APPL1, PCDH19, ENOPH1, NRCAM, ADAMTS16, DPYS, ERP29, BMPR2, LCAT, RPS3, MANEAL, EFEMP2, SLC44A2, L1CAM, ALPL, HNRNPD, EML2, ATAD2, AKR7A2, MROH2B, MB, HNRNPK, GHR, SHISA2, CDH22, QDPR, GNB1, GPC1, GLB1, PTPN13, HAVCR2, IST1, RAN, C6, FBN1, STX7, IDS, PEF1, SELENOP, TGFA, GPRC5A, CXCR2, LDHA, ANGPT1, HPR, SLC5A2, OMD, IGFBP5, GP2, NOTCH3, MAT2B, RTN4, DNAJB1, SERPINF1, HEBP2, PLIN1, DEFA5, COL7A1, NDRG1, NAP1L4, NCAM2, BGN, SRC, ULBP3, HILPDA, CDC42, CACNA2D1, FNDC1, KCNE3, SERPINA11, APOC3, IL4R, PTER, CPPED1, EGFR, SLC26A4, OIT3, COL4A2, PPP2R1A, SFRP4, ENDOD1, COL5A1, CPA1, YBX1, KNG1, NUDT1, VCAN, GNA13, HMGB2, IGF2, FABP5, PSMC2, GNS, ALDOA, VSTM1, C6orf120, BPIFB2, AP2B1, BLMH, TGM3, ANGPTL2, VAPA, LRP10, TP53I3, HABP2, SERPINA3, CPM, PRSS3, FRZB, CMBL, CD177, CCDC150, GALNT7, DNASE2, ECM1, KIAA1549, FTH1, CADM2, G6PD, CTHRC1, IGLL1, ARPC3, PPT1, ANG, BHMT, COL11A2, GORASP2, SERPING1, ACTR3, F12, MMP7, NPEPPS, PSMB5, PDGFRL, FGFR1, CPD, SCARA5, H1-2, DDC, DSC2, PEA15, CNPY2, SCN2B, ALAD, ANPEP, C8A, VPS4B, SLC5A12, NID2, LRRN1, FGB, CEACAM8, RPL23A, SART3, PSMB9, HSPA4, NPPA, ORM1, ROBO4, IMPA1, PLXNB2, AP1B1, RAB21, PHPT1, CS, MAG, CXCL16, C1orf210, POLR2M, PZP, FTL, NAXE, HMGB1, TGM2, GIPC1, FCGBP, MYL6, NRXN3, LTBR, CBR1, PCDH9, SULF2, RBP1, APOA1, EMID1, CDH1, IL2RB, CCT3, CNP, RNF149, SERPINB8, ATP6V0A4, HBD, AK1, NGFR, TACSTD2, ITGB3, THBS2, SERPINB12, CNN2, MRC1, MVB12A, F10, FAH, ANXA3, CTSA, CCL15, RBP4, ADGRL4, MNDA, ADIPOQ, TFPI, SUMO2, UCHL1, SFRP2, S100A4, SORL1, TENM3, FGFBP2, CKB, CANT1, SERPINA4, CNDP2, ADM, XPNPEP2, AOC1, IGFLR1, HAMP, ENTPD5, MERTK, PTPRD, CILP2, WDR1, PLD3, RHCG, HLA-B, GOLM1, PGLYRP2, APEH, LUM, KLKB1, F13B, TMEM256, COMP, CLIC4, INF2, LAMA4, NCF2, FBLN2, ECH1, MYDGF, GPRC5C, C2, APOH, OSMR, CGREF1, LGALS3, BROX, MUC5AC, STAT3, SOD2, MANSC1, CALU, DBI, NACA, YWHAH, NPC1L1, CRB2, ACYP2, ALDH1A1, DNM2, MUC4, FABP7, UBE2L3, DDR2, SUSD2, FNTA, TFF2, CHMP4C, TINAG, LRP12, MSLN, TRIM29, DPEP1, CXADR, DBNL, GFRA3, SERPINB4, TGOLN2, GNG7, H1-0, PILRA, CAP1, ITIH1, DEFB1, ALDOC, PLXDC2, COL18A1, CCT8, IL1R1, HSP90B1, HBA1, PLAUR, AZGP1, VAMP8, RTN4RL2, CRABP2, TXNDC15, ALPI, UEVLD, ADRM1, LAMP1, B2M, NAPSA, PATJ, BKGD, LMNB1, PVRIG, ANXA5, H3-7, SF3B1, ELFN1, ADD3, RYK, EMILIN2, HEG1, APOA4, PRNP, F11R, ACO1, EXTL2, NHLRC3, HJV, MAN1A1, SELENOM, MATN2, NCAM1, EVPL, PSME2, AOX1, MAP1B, MMRN1, GCA, ARG1, SEL1L, FLRT2, SNX33, ACTB, DDX17, STX12, FGG, GPX1, GRB2, RAB25, SFRP1, DDRGK1, ITGB4, PLAU, SHISA5, GSTM2, HEXB, PBLD, SLC6A1, FAM114A1, ADAM9, PCYOX1, MEGF8, KPNB1, ADAM10, PAFAH1B1, RARRES2, PDXK, IGSF21, TPM4, AHSP, GLG1, FCN1, CDHR5, PCDH8, PRTN3, EPHA4
